Paper: PMC3705964
Gene lists read by software from the paper's tables and supplementary files (Rummagene). Names were converted to human gene symbols, whatever the organism studied; row order is not kept.

Column: MI2013-312476.nxml--Analytes
Genes (6): IL2, CCL2, MMP9, IL10, IL6, IL1B
